Source: Rummagene, which extracts columns of genes from supplementary tables. Genes are given as human symbols even where the study used another organism, and not in the table's order.

Genes (5): JAG1, GATA6, ELN, RNF213, NF1
Column: v1.xml-Table_1-Gene

Paper: PMC5843550
